Paper: PMC8415484 (part 1 of 2)
Source: Rummagene, which extracts columns of genes from supplementary tables. Genes are given as human symbols even where the study used another organism, and not in the table's order.

Column: Table_4.xlsx-Upregulated_in_Day_5_HKLs-Unnamed_2
Caption: (i.e. predominantly monocyte-like) and Day 5 (i.e. predominantly macrophage-like) HKLs were identified using a **4**  Click here for additional data file
Genes (683): VPS37B, GFI1B, PAPSS2, BDKRB2, PACSIN2, CIDEB, MEAF6, NUB1, ENTPD2, LIMD1, LIPH, LRRFIP2, MPC1, TCAP, GNG7, BTBD1, SLAMF8, VCP, ENPP4, NRIP2, CHKA, IGSF8, RAB22A, FCRL5, ETV6, TM9SF4, ACOX3, MFAP4, RGS18, ALDH16A1, TMEM50A, TEX261, MSMO1, MOB1A, TTLL1, CHIA, BACE2, RAP2B, TSPAN9, SPPL2A, ITM2A, EPHX2, DIAPH1, JPH1, GSTO1, SLC5A2, SLC17A5, NRXN1, AP3M2, ZCCHC8, DHCR7, CKB, FBF1, NIBAN2, CST1, IRF3, EHD4, FH, SNTB1, RIGI, VDAC2, AIFM2, HLX, FN1, DPP7, FCGR2B, COX6A1, LGMN, GGH, PICK1, ACTA1, PLOD3, ADGRG3, SERINC5, ARHGAP27, ERG28, NDUFA1, IL4R, COQ6, ALDH3A2, IFI30, RGS21, ITM2B, SIRT5, BSCL2, TMEM91, NINJ1, MAP7D1, CTH, POGLUT2, ABHD10, THTPA, C3AR1, LAMTOR5, CYSLTR2, TMEM9, SLC25A43, UQCRH, HPN, TOM1, RTN3, AGPAT5, DNM2, UBTD2, SLC44A2, CRYM, CLEC4M, PIP5K1B, HNMT, DAB2, SULT2B1, LRP4, CCT3, RAC1, ITGA1, CMPK2, SDCBP, CGREF1, EXOC3L2, STARD7, APP, RBM38, LRRFIP1, LYN, PARP9, BCORL1, PRXL2A, GBA1, ADIPOR2, ALKBH3, NFATC2, CASQ2, SLC7A8, PFKFB2, CD22, TNNT3, MCCC2, MAF1, TAPBP, FSCB, XAF1, CTBS, SCARB2, ASAH1, BPI, FPR1, KDELR3, VANGL2, DPP6, ATP6V0D1, HEXA, GRAMD2B, CD53, ETNK1, NECTIN2, SSUH2, CXCL11, VAT1, PTER, CAP1, NCF2, GSTA2, MUC3A, PIP5KL1, PPP4R3A, SLC45A3, OR52B2, PLA2G15, ETFA, TPK1, CD83, RAB8A, RSPRY1, IFI44, INF2, PRODH, MICAL2, MAP3K20, MPC2, NLRC5, INSIG1, LIPA, PPBP, PERP, TOB1, ETV4, SDHA, CTSC, PLEK, NPC2, ASRGL1, BLOC1S5, NFU1, SLC2A6, NUP214, RBM14, IDH3G, ABCB6, MATK, HLA-DPA1, COPS7B, CEACAM18, LIPE, SPART, SIGLEC1, FAM168A, PIM3, HAVCR1, AP1S3, USP48, CYSTM1, TPP1, YES1, TRIM39, CLIC2, COL12A1, BOP1, HPSE, RETSAT, PLBD2, NSDHL, GPR155, SLC9B2, LGALS8, COCH, MAN2B1, BRD7, TUBA1A, NDUFA7, JUNB, S100A4, MYH11, SWAP70, ZDHHC7, UGT2A2, PSD3, TNF, SDF4, ATOX1, IER5, PSMB5, STAT1, IL12B, MX2, CSF2RB, PSMB3, G0S2, FABP3, CDC14B, HBEGF, SYK, RBM4B, CSRP2, TESK2, YIPF5, DDR2, DOCK9, MMP13, RNF138, TMEM33, A2M, PLCD3, IFI44L, ABHD12, SEPTIN7, PLK4, ST8SIA1, LSS, CTTN, TRIM16, GPC1, UFD1, PLXNB2, PLSCR1, OARD1, FUCA2, DRAM1, TSPAN7, GFRA2, TRIM35, TNFAIP2, AACS, COL4A3, CD209, CS, RNF213, SACS, SDR39U1, PARP11, CHAF1A, GLDC, PEPE, SAMD9, SLC25A34, GET1, CDH13, PSEN2, PLEKHA1, HHLA2, RADIL, ALDH2, ARF4, CD9, RGN, MYCBP, USP15, RIN2, EPDR1, SSPN, MTHFD2, PIM2, PRKN, RNF114, EML4, RBBP9, TPM4, SEC61G, FADS1, PLXND1, IFIT5, OLA1, VRK2, PRDX6, PIK3R1, YWHAZ, CBFB, CCL2, TBC1D15, ECM1, HEXB, PTF1A, SH3GL1, CYP3A4, ESYT1, SCPEP1, CRTAM, SLC2A9, DRAXIN, PPIB, GCDH, NPL, GLOD4, TIMP2, RAB13, SELENOP, APCS, SH2B2, LGALS9, NRP1, ITGA5, MKRN2, ZDHHC6, GPI, BRCA2, USP11, ERN2, RHOT1, AMDHD1, SMAD5, RGS1, ID2, ACLY, ALPK1, CYP7B1, NCOA7, NAMPT, MS4A8, ARHGEF5, STOML3, OXER1, MANBA, NDRG3, DMXL2, RUFY2, AGPS, PHTF1, CCL13, NDUFB5, CYB5A, ITGAE, ANP32E, GNB4, CCDC87, SGCE, HDGFL2, WDR91, ASTE1, ANKH, FBXW5, CRYL1, USP18, ASGR1, ZNF41, SLC46A2, CYB561A3, KIF4A, SLC25A35, PPA1, PSMA2, HERC3, ATP5F1C, MCUR1, SLA, HPS4, IDUA, TECR, CDH6, ARB2A, TLR3, UBC, TRAM2, MYT1L, STRN3, ARHGAP22, NMT1, AIF1, RDH12, HSBP1, MMP14, ARHGEF10, TMED5, GPD1, RXRG, MAN2B2, SMPD3, FIS1, OSTM1, TNS3, HELZ2, ENTPD6, GOT1, ZBTB7A, CTSL, DENND10, GALC, GALK1, TRIM27, ABCC5, CD300LD, NTMT1, EVA1B, ANKRD11, ADA2, SCARF2, ANO5, VCAM1, SLC12A4, PSMA5, GLIPR2, CGNL1, MAGT1, CADM4, TRIM65, DDT, GPR137B, ZNF146, PEPD, RAB9A, ME3, PIK3R3, KMO, TSKU, FASN, CTSB, CPEB1, UQCRC2, ITGB5, PXMP2, DPYSL2, TSPAN3, HYAL1, SMIM24, CAMP, PAG1, SLC29A2, BTG2, CPVL, PARP12, ALDH1L1, MICU2, CD276, ATP5IF1, GLIS2, CCDC28A, DGAT1, EFR3A, SNX27, CFAP65, CTSF, STX4, RAB11B, LPL, SRC, CISD1, ADPRH, MFGE8, UBE2K, TGFBI, SLC31A1, ITGA2, COG2, TRPV1, PIKFYVE, CSF1R, SCIN, JUP, ZNF710, HAMP, COMTD1, ZBTB14, ENOSF1, UBB, LLGL2, CTSA, PSMD1, LMAN2, SNTA1, CD274, ADRB2, RIMS2, DMAC2, IRF7, DCTD, STT3A, CLCN2, TYRO3, ACP2, SCARB1, TRIM25, CLN8, CDC50A, TRIM45, SIGLEC16, ATRAID, BCAM, ACAA1, NBEAL1, SLC25A1, NPEPL1, FCGR1A, ARFGEF1, CLEC11A, ARHGAP39, CCDC90B, RSAD2, PMP2, PEDS1, CAVIN2, ARPIN, SLC16A13, PPARD, CUTC, MRC1, F13A1, B3GNT3, LCP1, RNFT2, SLC12A9, RGS5, GPR156, FCHO2, ST3GAL4, TDO2, PLAT, TXN2, ITFG1, KIDINS220, SLC37A2, SPATA1, PEMT, CLN3, CCL20, ABI1, NECTIN1, MBOAT2, BIN3, IFNG, COX16, ITPR1, ACP7, ACVRL1, SPRYD3, KLC4, MED13, RAB42, GSTT1, THAP4, TGM1, CORO1C, SLC15A4, GCHFR, SLC6A6, GIMAP4, NDUFB8, CALR, APOO, CDS2, USP46, SLC2A4RG, PJA2, TMEFF1, C1QB, CLCC1, PPP1R37, SPIN1, GOT2, ELOVL6, MPV17L, RAD18, TGM2, ANKRD55, CD302, ZNF329, OLFM4, TYROBP, LYPLAL1, FKBP1B, LIPG, SOCS1, SCAMP1, ABHD4, SLC2A8, SH3PXD2A, IL4I1, ATP23, PECR, RHOB, SQLE, IRF8, FAM133B, PKIG, IVD, NUP54, BDH2, ALAS1, AGA, ABHD14B, GMDS, HYI, KYNU, ILK, SNX8, ATG4C, DAGLA, RIDA, ANXA5, GRN, TMEM183A, DTX3L, ARPP19, GSTZ1, DUSP2, PSMA7, ZBTB46, SYPL1, GLS, DOCK4, IFIH1, MVK, PLD3, PSAPL1, TAP1, SLC25A30, ANKS1B, CDH11, PAFAH1B3, SUCLA2, IL2RG, OSBPL9, ABCB5, SLC39A1, MND1, GULP1, FADS2, HSD17B12, FARP1, BHLHE40, ZFAND6, KDR, EHBP1L1, XCR1, GADD45A, ADGRG5

Column: Table_4.xlsx-Downregulated_in_Day_5_HKLs-Unnamed_2
Caption: (i.e. predominantly monocyte-like) and Day 5 (i.e. predominantly macrophage-like) HKLs were identified using a **4**  Click here for additional data file
Genes (582): NPM1, CFAP46, RPP30, PABPC4, PGBD4, LSM1, CHD2, BCL10, EDNRB, CSPP1, QRICH1, ARAP3, WASHC2C, FMNL1, TMEM269, ALOX12, HERC5, KDM4A, PIK3CG, RAB44, PTPN4, HAPLN2, AFMID, NOP14, CDC42SE1, ADCK5, AHCTF1, VTCN1, PLSCR1, MYORG, FKBP1A, UNC119B, PTPRK, SAT1, PSME3, C5AR1, NCKAP1, PIK3R1, MSRB1, NXNL2, BAIAP2, MAP4K2, SOX4, SURF6, RAD54L2, DCAF10, IPCEF1, PARP14, SELENOH, DCAF1, RPL27, TSPAN4, F13A1, LIN54, COMT, RBM12B, STK38, RUNX3, RIPOR2, PSTPIP1, NT5C2, HBA1, PCK2, DDX52, RHOF, GUCY2C, CCNB1, BUB1, UAP1, TMEM120B, PLPBP, FOXP1, PNO1, VARS1, HCFC2, RPL4, FBF1, PFKFB4, SP2, CLDN4, RPL10A, CD2AP, RANBP1, IQSEC1, ITGA2B, CDC27, GATA1, GP1BA, BCL6B, PLCL2, TMOD4, TTF1, WHRN, PVALB, CD9, GRK5, ANXA13, SRPRB, DHRS11, NEIL1, CLEC20A, PTPN3, CNOT1, ALAD, DKC1, PDCL3, HEBP2, ZNF263, CRY1, NUMBL, PSME4, ABCB10, URB2, ARL4C, QKI, HEATR1, SLC31A1, HSPD1, METAP2, SLC49A3, KIAA0319L, DSPP, DPH1, BTAF1, ARMC1, HIPK2, NBEAL2, WAPL, SAMHD1, STARD10, DDX21, MXD4, THUMPD2, DHX33, CSF3R, TRAF3IP2, MTMR7, LBH, STMN1, BNIP3L, CIART, TENT5C, ALOX5AP, BRK1, DPH5, KIF2C, KDM1A, UTP14C, CXCR3, CCDC69, GADL1, ELAC2, IQGAP2, ARRDC3, PPP3CC, COX6B1, RPL12, AKIRIN2, RPL7, SPECC1L, RNF144A, PPIL1, BCKDK, B4GALT6, ERCC4, CALR, CYP4F3, ZNF628, JUN, GOLGA6L22, CHTOP, DCAF4, CD209, RPS9, EEPD1, PBX1, RHOG, RASAL2, GBP1, GZMK, SIDT2, BMF, CPSF6, DEF6, RPS6KA2, PTP4A2, VSNL1, TEKT4, LRRC4C, NDRG1, ACTA2, WDR26, ZNF420, PHF5A, ETS1, LPAR4, TMEM43, DUS4L, RIOX1, DDX49, GNB4, MCTP1, TIAM1, TCF12, GPD1, SESN1, CHST12, GLRX5, CPLX1, CADM3, RNF151, DAB2IP, ZNF16, ANKRD1, ZNF106, SCIN, TCHHL1, TCHH, SRRM2, INPP4A, STK17A, PPRC1, GAR1, LAT2, CABIN1, MED16, EEF2, APOL3, YBX2, ACP2, VPREB1, TDRKH, SEL1L, SENP7, CD300LB, EHMT1, STAT4, FOXP4, ADAMTSL5, WDR77, GAMT, ARMC2, H1-10, TUBB6, SELP, LARP1, LRFN4, PRR5L, EOMES, BCL11A, MYC, RRP9, AP1M1, TIMP3, DNMT3B, IQCC, PRSS16, ASGR1, CD99, TGFB1, CFD, ST3GAL1, MPHOSPH10, IGH, PIGR, TRA, EEF1D, TXNIP, PFKFB3, HCAR2, CPT1A, TNFRSF6B, SLC35F2, BMAL1, ACSS3, GTPBP4, MBL2, MAX, PRF1, PYM1, RFLNB, PDIA3, PDE3B, ITGA4, POLR3GL, VBP1, TTN, PPM1F, SNRPD3, GNL3, EEF1A1, TRA2B, ID3, STT3B, LTB4R, GBA2, DCAF6, SRFBP1, POLR2I, LIME1, TOE1, RPF2, A3GALT2, GADD45G, GSTM1, UBE2D3, HARS1, TAL1, FKBP5, APBB1IP, BIRC6, TNRC6C, TMC6, HSPA5, SEMA7A, MED13, YWHAE, SEPTIN3, PITPNB, PTBP2, ZNF135, NLRC3, AKTIP, AK4, OGDH, BCL6, ENOX2, PDPK1, COX5B, CLASP1, PEX1, GFRA4, EPB41, SPRY2, FECH, RBL2, MRPS30, RARA, PPP5C, TMEM179, SHQ1, CNFN, GFUS, DIMT1, RPS8, TMEM163, GSN, CBL, PITPNC1, E2F4, HSPA9, CDCA3, HSP90AA1, HACD4, SPTBN1, CDK2AP1, HEPACAM2, WDR48, DRG1, ILF2, BAHCC1, KIF20A, RABIF, STK40, C11orf98, CTPS1, HBB, P2RY11, NOP56, IGLL5, ALAS1, CAPN1, IP6K2, NHSL2, CDKN1B, CXCR1, TSR1, PTPN12, COQ4, ABCF2, FAM117A, CD96, VAT1, AURKB, POT1, RPS7, SEMA4F, LTA4H, KMT5A, MACF1, WBP4, KLF2, RDH12, EGLN1, KLF9, PEX5, GEMIN7, TIMP2, CASP3, VPS13A, RIMBP2, TNNC2, S100A4, P2RY8, IL1B, REV1, ZMYM4, CD300LF, GPR4, TRMT10C, POLR1F, SLA, RPL3, IFT56, MAP4K5, UTP20, TPM2, ANK1, GFI1B, BTLA, IL2RB, PIK3IP1, GJB1, HDAC2, UBAC1, MMS19, ARG1, RHD, FCRL5, BNIP3, CD5, ART5, RRP8, REXO2, NGDN, GLYR1, GMPPB, TK1, SUN1, HADH, PLCXD1, CLNS1A, GYPC, DDX5, PPP1R10, SRRT, RASGRP2, CPT2, MYL9, BTG1, UROS, TMEM154, MTRR, MAP3K1, P2RY1, CD79A, MMP13, SEC24C, CD8B, TXNRD1, TMEM263, GRAMD4, RPL13, CAT, TEX10, MIDN, NMD3, UCK2, TMEM229B, PDIA4, APPBP2, TGS1, ALAS2, CLNK, ANXA2, ADAM23, CXCR4, PRB1, CALU, SEC16A, IGLL1, RPL5, EIF4A2, ENDOD1, POU2AF1, TLR9, RBBP7, CD28, SRSF1, TBX21, TFPI2, TPX2, WARS1, RBM4B, USP44, STK10, TRAF3IP3, NPC2, QRICH2, RPL18A, NR1D1, HIGD1A, FAM78A, H1-2, CREM, ZNRF1, CYP7B1, TMEM218, SERPINB1, TMEM26, HYAL3, FABP6, SIAH2, HIRIP3, B4GALT4, TASL, SIRPB1, ITPKC, CDH4, HBE1, SLC25A16, CD2, KDM5A, IRAG2, PPP1R26, MAP4K1, NHP2, MAP4K4, ARF5, ST6GAL2, BLCAP, SLC2A3, CD4, TSC22D3, REG3G, NDRG3, BLVRB, ANLN, AGL, ZNF624, UTP18, MCAT, ZFAND5, HABP4, TNFRSF11B, CAMK2D, COXFA4L3, RBM28, SVIP, CEACAM20, LONRF2, ZCCHC9, ODC1, MOB4, AMT, IGFBP4, RHAG, ZNF362, NFYA, CEBPD, BCL11B, BACH2, GALNT7, TSPAN5, GPSM1, FOXK2, RHBG, MRPS7, NR4A1, NEK6, KEL, PWWP3B, SLC4A1, MTMR9, DSP, RPSA, SIK2, UGDH, ACOT1, SRY, BCCIP, P4HA1

Column: Table_6.xlsx-Sheet2-Unnamed_1
Caption: miRNA expression in Day 1 monocyte-like cells and Day 5 macrophage-like cells in (32) (**Supplementary Table 6**)  Click here for additional data file
Genes (589): PABPC4, PIK3R3, RUFY2, CYSLTR2, SIDT2, URB2, ALOX12, SPIN1, HACD4, SYK, NMD3, TSPAN3, SIGLEC1, PDPK1, UBE2K, PAFAH1B3, CD28, GMDS, FADS1, TPK1, VARS1, EGLN1, SESN1, BDKRB2, BNIP3, TMEM9, ETV4, MED16, HCAR2, ABCC5, DNAJC3, PLSCR1, KLC4, TLR3, NUP54, MTHFD2, FKBP1A, TRIM39, SERINC5, UGDH, TNRC6C, PFKFB3, CYSTM1, TMEM120B, PIKFYVE, MED13, PTPRK, TGS1, CISD1, NMT1, TMEFF1, ERG28, TMEM163, DMAC2, SRFBP1, ZDHHC7, ANK1, ANP32E, RNF114, TSPAN5, CGREF1, SIAH2, GRN, ODC1, AURKB, ARPIN, GPR4, AP1M1, NPM1, LIPH, ALPK1, KPNA2, CYB5A, SUCLA2, OSBPL9, POT1, REV1, GLRX5, TTLL1, LIN54, ADA2, CEACAM20, NLRC5, RAC1, LSS, RIMS2, NAMPT, CRYL1, IGLL1, INSIG1, EHD4, HEXB, IER5, NCOA7, ABCB5, ASGR1, GPR155, ZFAND6, CPEB1, BNIP3L, VAT1, NUB1, KCNA6, ESYT1, DHCR7, PSME4, RBM14, RXRG, TSKU, AMDHD1, DMXL2, BMAL1, TMOD4, ANLN, STT3B, GRAMD4, CD96, SLC25A35, CLEC4M, CD9, ALAD, KDM5A, CLNS1A, SYPL1, VDAC2, RADIL, CLIC2, ITPKC, ALDH3A2, NHSL2, RHOB, MYH11, ADRB2, SLC31A1, ADGRG3, DPYSL2, LGALS9, LTA4H, BOP1, SSUH2, TCF12, ZDHHC6, RAB8A, APOO, CDH6, PIP5K1B, SPART, PPRC1, PARP9, LTB4R, IDUA, SENP7, STT3A, AMT, PEDS1, PPP4R3A, LAMTOR5, YES1, EML4, ST6GAL2, ZNRF1, HAPLN2, PFKFB4, SSPN, LYN, HEATR1, RGN, ALAS1, ARHGEF5, HBEGF, A2M, THTPA, SLC2A8, MMS19, DDX21, GRK5, ZCCHC8, MAP4K1, ANKRD11, GSTO1, DNMT3B, FOXK2, NOP56, GNB4, VCAM1, UQCRH, FCGR1A, ITGA2, ACSS3, SLC25A1, CD22, DRAM1, SEMA7A, CLEC11A, GLOD4, IFIH1, PVALB, RAB9A, CBL, SPRY2, TXNIP, ID3, BUB1, TPM4, B4GALT4, SEL1L, TMEM154, RNF213, EVA1B, SLC12A4, NDRG3, SGCE, HYAL1, ARHGAP22, HARS1, NUMBL, BDH2, AKTIP, SIK2, MICU2, FSCB, CHIA, RIPOR2, SPRYD3, KIDINS220, GET1, SULT2B1, GP1BA, NR1D1, SLC25A34, CCDC90B, SNX8, SP2, PIP5KL1, TSPAN7, COX6B1, MTMR9, KLF2, PECR, ANKRD55, MATK, BCL6, CAP1, TGFBI, GATA1, FAM117A, RARA, KMO, CTPS1, RSPRY1, MEAF6, IP6K2, VBP1, GSN, NEK6, IL4I1, CYP3A4, C3AR1, OXER1, MBOAT2, SPECC1L, NRXN1, CASP3, FUCA2, SLC17A5, ANKRD1, LPL, FOXP4, ANXA2, NCKAP1, RHAG, IL2RB, GADL1, FOXP1, KLF9, IQGAP2, TPP1, PIK3CG, HABP4, SEPTIN7, MMP14, AGL, METAP2, HEPACAM2, TCAP, VPS13A, TMEM263, FIS1, HAVCR1, PKIG, BTG2, OLA1, ASTE1, LCP1, STK40, ATRAID, GPR137B, WDR48, APBB1IP, SAT1, RIN2, PDE3B, IRF8, BCAM, IL1B, SLA, CRY1, TRA2B, CALR, CLASP1, WASHC2C, CFAP46, TMEM179, G0S2, GADD45G, STAT4, SRPRB, RDH12, GSDME, MYCBP, ETV6, TRPV1, ABHD10, BACE2, SDF4, C5AR1, SOX4, RAD18, RRP8, CDC50A, QKI, RAB11B, MYL9, EHMT1, ZNF710, CCL13, CXCR4, NECTIN2, ARG1, MAX, RNF138, CHKA, ARF4, PIM3, PLXND1, CD5, PNO1, CD2, SEPTIN8, P2RY11, H1-2, NDUFA1, UTP20, PERP, DKC1, NAGA, LBH, DCAF4, CREM, NPL, TRIM35, FABP6, ACOT1, NRIP2, SLC29A2, TIMP2, PLPBP, TRIM16, HIRIP3, ZNF41, LLGL2, GBP1, RASAL2, GTPBP4, SQLE, HYI, TGM1, MRPS7, ABHD4, HCFC2, CDH4, PLCXD1, MUC3A, GRINA, TMEM26, SNTB1, DCAF6, ATG4C, ITPR1, CCL2, CCDC69, ZBTB7A, AKIRIN2, ACOX3, DNAL1, CAMP, COG2, HLX, SLC4A1, MND1, PPA1, STARD10, MMP13, FCGR2B, SLC25A16, GSTA2, NIBAN2, BIRC6, SCIN, GRAMD2B, LIPG, PARP12, ZNF106, GALK1, TNF, SLC45A3, CALU, STRN3, H1-10, ITGA4, PHTF1, TRIM45, TCHHL1, DDX5, FN1, HNMT, YIPF5, DNASE2, DCAF1, POLR3GL, WHRN, TOM1, ABI1, POU2AF1, ABHD12, PTER, UAP1, DENND10, IFI44, PLEKHA1, MPC2, HPSE, COX16, ADGRG5, CPT1A, CTTN, ARF5, HSPA5, PRODH, P4HA1, ERCC4, SPTBN1, OR52B2, SACS, SERPINA10, PAG1, HDAC2, SLC25A43, E2F4, IDH3G, CCDC28A, ENPP4, PIM2, CDC14B, MOB4, ADCK5, RUNX3, GBA2, GLS, GGH, ITGB5, CHTOP, MOB1A, PTF1A, GFI1B, ILK, GALC, SLC12A9, TENT5C, SPPL2A, ACP2, PIK3R1, TASL, ABCB6, POGLUT2, MCTP1, CAT, RAB42, OARD1, UTP14C, PEPD, REXO2, CNFN, CEACAM18, UFD1, ACLY, ACTA1, TAL1, VSNL1, JUN, CD276, THUMPD2, PPP3CC, PLD3, CDH13, STARD7, LRRFIP2, ANXA13, CLDN4, TYROBP, MKRN2, FASN, SDR39U1, NSDHL, STAT1, SOCS1, NDRG1, JUP, PRR5L, RPL18A, SLC2A9, IRF3, CHD2, GULP1, ARAP3, SEC61G, TNS3, WARS1, PYM1, PFKFB2, ZFAND5, USP44, ITFG1, STK38, SWAP70, SLC46A2, PTPN12, GUCY2C, WDR77, PLCL2, BCCIP, PSAPL1, PAPSS2, UBE2D3, BHLHE40, UBB, TRAM2, CTH, PACSIN2, TNFRSF6B, POLR2I, CLNK, ENTPD6, TTN, HSPA9, MCUR1, DDR2, NFYA, RBL2, HADH, RBM4B, APPBP2, TNFAIP2, SCARF2, CD83, TOE1, ZMYM4, UCK2, IFIT5, IGSF8, COQ6, BCL11A, IQCC, LPAR4, GLDC, ACTA2, EPB41, ATOX1, ALKBH3, MICAL2, NTMT1, YWHAE, IVD, GZMK, RABIF, CPT2, SLC6A6, CDC27, B3GNT3

Column: Table_3.xlsx-Sheet1-Unnamed_2
Caption: and complete information on the DEPs and paired SAM results can be found in **Supplementary Tables 3**  Click here for additional data file
Genes (1238): CMPK2, PSD3, EEF2, ID2, ECM1, QKI, EHD4, AGPS, VBP1, STK40, CADM3, NOP56, CAMK2D, SLC12A9, CHKA, SYPL1, ST3GAL1, ZNF135, DOCK9, GOT2, DUSP2, PEPE, GCHFR, PHTF1, ERN2, PPARD, CHST12, ARF5, AGA, CD5, PIK3R1, RTN3, CTBS, ALOX5AP, SLAMF8, ADRB2, SLC15A4, LPL, PTER, ITGA5, TSR1, BLVRB, NLRC3, ASAH1, MCAT, HSD17B12, UGT2A2, GPSM1, SSUH2, RAB22A, NPM1, SLC25A1, PMP2, PIKFYVE, MOB4, NBEAL2, ZFAND5, IL4I1, MAN2B2, RAB42, YES1, CYP4F3, TNFRSF11B, ITPR1, MPC2, RPL13, NUB1, HEATR1, CXCL11, WDR91, MAGT1, ZNRF1, RAB44, SELENOH, LIPH, CDC14B, STMN1, GNG7, SLC25A43, PPP4R3A, METAP2, TRIM27, PLCL2, FMNL1, DPP6, DEF6, GALC, CSRP2, LIME1, RHOB, KMT5A, POLR1F, INF2, PTPN12, STARD7, BTLA, PPRC1, LRRFIP2, FABP6, IFIT5, SIGLEC16, ADAMTSL5, PLAT, UROS, SRY, MCCC2, CGREF1, LIPA, ALOX12, EDNRB, SP2, BTG2, YBX2, ZNF41, SENP7, RBM4B, RNF114, GP1BA, CAPN1, CD28, COX6A1, STK38, SURF6, OSTM1, MAN2B1, PBX1, SGCE, DENND10, LIMD1, ACLY, TTN, RHBG, GOT1, BLOC1S5, GADD45A, HPS4, CDC50A, CDH4, COMTD1, NDUFA1, MAF1, FOXP4, NGDN, EEPD1, BMF, POLR2I, CTSB, ALKBH3, MKRN2, PSMA7, FPR1, AIF1, PITPNC1, PPP3CC, ETV4, MFAP4, ARF4, PABPC4, PYM1, ARRDC3, SLC12A4, CCL20, GOLGA6L22, URB2, SLC25A16, PTPN4, TMEM26, CSPP1, LIN54, ZMYM4, IL1B, ARAP3, MATK, RAB8A, PAG1, LLGL2, SLC31A1, SDR39U1, DCAF1, ABCB10, OR52B2, SLC37A2, GLDC, ART5, NMD3, ARHGAP22, TENT5C, CYSTM1, SIGLEC1, SRPRB, ARHGAP39, ACOX3, MOB1A, RPL18A, HPSE, TNF, RHAG, IQGAP2, NDRG3, WDR26, ILF2, NSDHL, TAPBP, NDUFA7, FADS1, NXNL2, PFKFB4, SYK, IRAG2, TDRKH, CD2, FABP3, RUNX3, TNFAIP2, LMAN2, CAP1, BHLHE40, S100A4, HAVCR1, CNFN, CPVL, SRRT, ADGRG3, GAMT, MXD4, PEX5, MANBA, JUP, COPS7B, PPIB, H1-10, ACSS3, LRRFIP1, ASGR1, DCTD, GRAMD4, SEC16A, TRAF3IP3, ZFAND6, PDIA4, ABHD12, INSIG1, ACTA1, CDK2AP1, RSAD2, GNL3, TEKT4, LAT2, RPP30, MEAF6, CBFB, SSPN, MACF1, LPAR4, KIDINS220, HIRIP3, RARA, TCAP, SIDT2, YWHAE, USP11, ANK1, LGMN, CXCR3, SMIM24, ALDH3A2, FADS2, TRIM25, ZNF16, RAP2B, IER5, CST1, COX6B1, RXRG, FCGR2B, OXER1, SDF4, CBL, SNTB1, RFLNB, PLBD2, CD302, DAB2IP, GFRA4, SELENOP, IRF3, CEBPD, MCTP1, ESYT1, PPA1, MAP4K2, HIPK2, CPSF6, COL4A3, EVA1B, ABCB5, INPP4A, CD79A, STK10, RNF138, LARP1, STT3A, MAP4K1, ARB2A, ZNF624, CSF2RB, GADD45G, STX4, COQ6, RHOG, SEMA7A, TNNC2, AKTIP, TGFBI, PRXL2A, SLC16A13, P2RY1, BTAF1, TCHH, CFD, SLC17A5, TEX10, MED13, CCDC90B, SPTBN1, GFUS, ZNF329, GLRX5, CHAF1A, WASHC2C, AURKB, SRRM2, NDUFB8, B4GALT6, OARD1, CAMP, PNO1, TRMT10C, XAF1, MMP13, CDC27, CYB5A, TM9SF4, HCFC2, SACS, STAT4, BNIP3, CORO1C, ST3GAL4, CREM, CLN3, PARP11, HSBP1, NPL, GULP1, PHF5A, GLIS2, OSBPL9, TAP1, PEPD, MRPS7, COXFA4L3, BCL6, GGH, RIN2, PSMA5, DHRS11, GFRA2, IL2RB, RPSA, FECH, BACE2, IGLL1, YIPF5, ZDHHC6, LGALS8, MPHOSPH10, RRP8, RPS8, ANXA2, PLSCR1, ZNF263, HPN, ITGA4, ATP6V0D1, SPATA1, EHMT1, ABHD14B, CDKN1B, HEXA, VPREB1, MS4A8, KLF9, BCKDK, ZCCHC8, AP1M1, COX16, VPS37B, ZBTB7A, ENOX2, MUC3A, FKBP1B, PEDS1, CTSL, TTLL1, MAP3K20, CDC42SE1, CD53, TXNIP, NFYA, SDCBP, RPL27, HCAR2, GPR137B, KMO, DAGLA, WDR77, MTMR9, ENDOD1, PFKFB2, RSPRY1, TRIM65, LTB4R, ENOSF1, PLK4, KLC4, GLOD4, EOMES, TESK2, IGH, IFI44, CCL13, CDCA3, AFMID, CFAP46, LSM1, GRAMD2B, ETNK1, EHBP1L1, PSME4, PLPBP, RGS21, VANGL2, LRP4, NINJ1, TSPAN5, ARHGEF10, CASP3, JPH1, NBEAL1, DIAPH1, BTG1, ANKRD11, TRIM16, AGPAT5, NT5C2, KDM4A, USP46, COQ4, CIART, KDELR3, CTTN, MFGE8, RPF2, HIGD1A, SUCLA2, RPL7, GCDH, NRIP2, GALK1, TYROBP, ZBTB46, WARS1, SIRT5, RPS9, QRICH1, MIDN, PPP1R26, PTF1A, BCL11A, SLC2A4RG, RBBP7, FCRL5, SNRPD3, RNFT2, TEX261, NPC2, WDR48, MTRR, IQCC, BOP1, PRDX6, DRG1, NDUFB5, BPI, MAX, CXCR1, RAC1, SIAH2, PJA2, PIGR, PIP5KL1, CPT1A, CAT, IFT56, PLEK, CIDEB, PFKFB3, GZMK, SPPL2A, ELOVL6, SRSF1, CHTOP, COCH, SPRYD3, GPD1, ANLN, GFI1B, JUNB, WAPL, RBL2, GRK5, BDKRB2, MAP7D1, UBB, KIAA0319L, PSME3, BDH2, VPS13A, ZNF628, VCP, TRIM39, MYL9, ARG1, UCK2, PPIL1, PACSIN2, TSPAN4, FAM133B, RETSAT, DNM2, DDR2, G0S2, UBE2K, CHIA, LCP1, MYT1L, CDS2, ASRGL1, FIS1, CXCR4, TMED5, ALAS2, TMEM218, VRK2, CNOT1, TNFRSF6B, VARS1, SQLE, ARMC2, RAD18, MTHFD2, GBA1, CCDC28A, CTSC, KEL, FBXW5, NHSL2, GSTO1, PLOD3, SAT1, TTF1, ST8SIA1, ATP5F1C, GPR156, ITGAE, IDUA, NOP14, SRFBP1, FKBP1A, THAP4, ME3, IL4R, IRF8, OLA1, ID3, GNB4, SOCS1, CEACAM20, PERP, MAP4K4, FUCA2, APOO, SERINC5, CEACAM18, DDX21, RPL4, NEIL1, STARD10, TECR, POGLUT2, SHQ1, RIDA, SLC2A6, GIMAP4, SOX4, FASN, SWAP70, ELAC2, HABP4, KDM5A, ERCC4, NDRG1, MMP14, VAT1, ZCCHC9, TSC22D3, CCDC69, FOXP1, VCAM1, LYPLAL1, APCS, TBC1D15, B3GNT3, CLN8, ANO5, TMEM163, HYAL1, PPBP, ALAS1, TCF12, MAP4K5, STAT1, NAMPT, DPYSL2, TSPAN9, IQSEC1, SCARB2, PLA2G15, AACS, ZBTB14, AMT, PARP14, RAD54L2, GSTA2, ZDHHC7, RANBP1, TFPI2, TGM1, NCF2, MBOAT2, SPECC1L, OGDH, MYC, NUMBL, HYI, ALDH16A1, PIM2, SLC2A8, PTPN3, ADCK5, CDH6, GRN, THUMPD2, CDH11, RPS6KA2, SIRPB1, H1-2, STOML3, RRP9, OLFM4, SLC25A35, DDT, PLXND1, GUCY2C, SLC25A34, MICAL2, GPR4, ITFG1, ILK, MTMR7, C11orf98, TSPAN3, ARPIN, USP44, HELZ2, MYORG, CADM4, NFATC2, PSAPL1, TK1, TAL1, CUTC, HAMP, RIOX1, ENPP4, CTH, ARHGEF5, ALPK1, ADAM23, PSMA2, TGFB1, BTBD1, GBA2, FAM117A, DPH1, SEC61G, MYH11, ALAD, MMS19, SLC4A1, PDCL3, TYRO3, NR1D1, SAMHD1, PPP5C, ZNF106, PRODH, PARP12, FOXK2, EEF1D, BCCIP, GSN, TMEM50A, KYNU, STRN3, RGS1, CD300LB, PLXNB2, CCNB1, MYCBP, BCL10, CKB, SLC7A8, HBA1, HAPLN2, ANXA5, GYPC, CLDN4, CD8B, ACOT1, LIPE, CTSA, PIK3R3, HEPACAM2, TIAM1, ATG4C, RNF144A, CABIN1, PKIG, ZNF420, SPART, CLNK, PGBD4, P2RY8, RPL12, SH3PXD2A, CAVIN2, CRTAM, WBP4, SLC39A1, RHOT1, SVIP, CALR, QRICH2, DNMT3B, PRKN, NRP1, CRYL1, RASAL2, HBB, B4GALT4, TRIM35, SESN1, TNNT3, KIF20A, GPR155, ANP32E, LIPG, PSMB3, CLIC2, PLCD3, POU2AF1, CD300LF, RHOF, ACTA2, DSP, SLC9B2, SAMD9, MBL2, TMEM179, GET1, RBM12B, PIM3, UGDH, NECTIN1, HEXB, ETFA, MVK, RAB13, PICK1, PECR, SEPTIN7, C3AR1, IGSF8, BLCAP, BIN3, ANKS1B, GBP1, RAB11B, PAFAH1B3, TXNRD1, ALDH1L1, RBBP9, GALNT7, ETV6, PCK2, CLNS1A, ABI1, HHLA2, TRIM45, LONRF2, DCAF4, PAPSS2, RIMBP2, P2RY11, AKIRIN2, REV1, CD9, UBC, SEL1L, CALU, SH3GL1, PDPK1, ITPKC, TSPAN7, HYAL3, WHRN, ADPRH, SIK2, SNTA1, BUB1, RIPOR2, SCIN, GMDS, EPHX2, ENTPD6, UTP14C, GLIPR2, MCUR1, GPI, NUP214, BNIP3L, BACH2, CDH13, TPM2, SLC44A2, NTMT1, TPP1, YWHAZ, ARPP19, PPP1R10, UAP1, PSEN2, TMEM43, USP18, ETS1, PRF1, HADH, FBF1, RPL3, BIRC6, CLEC20A, TRAM2, TMEM229B, HARS1, IFNG, XCR1, AP3M2, TPK1, EGLN1, AK4, EIF4A2, NHP2, C5AR1, REG3G, IFIH1, HSPA5, CYB561A3, GPC1, BSCL2, PTBP2, SRC, DTX3L, RNF151, ATP5IF1, RDH12, ANKRD55, ALDH2, FCGR1A, UBTD2, SDHA, CD276, LGALS9, TLR3, SEPTIN3, ENTPD2, TMC6, PITPNB, UQCRH, TASL, NIBAN2, ITM2A, CPLX1, RGS5, DDX52, GMPPB, DOCK4, TLR9, PLD3, APPBP2, SMPD3, GLS, AMDHD1, TUBB6, TMEM120B, ADGRG5, CCT3, SLC45A3, IGFBP4, IGLL5, USP15, RASGRP2, ACP2, LYN, C1QB, GSTT1, STT3B, TRAF3IP2, TIMP2, HLA-DPA1, TOE1, LTA4H, NPEPL1, REXO2, CD22, LBH, APBB1IP, BCL11B, PRR5L, TUBA1A, ACP7, ATOX1, FCHO2, ABCC5, ANXA13, SCARF2, DRAXIN, NEK6, DMAC2, LSS, KDR, CD300LD, ODC1, SCPEP1, TPX2, NMT1, TNS3, TGS1, GADL1, P4HA1, DIMT1, UTP20, SLA, KIF4A, PRB1, RBM38, SNX8, IFI30, TXN2, GEMIN7, PEMT, HSPA9, TMEM9, CD4, IP6K2, PWWP3B, SPIN1, ITGA1, MAP3K1, AGL, ATP23, DUS4L, TCHHL1, IL12B, LRRC4C, THTPA, USP48, FKBP5, CISD1, TMEFF1, CFAP65, PSTPIP1, STK17A, MND1, HBEGF, COG2, SNX27, F13A1, MSMO1, PDIA3, MRC1, PPP1R37, PIK3IP1, MED16, COX5B, ST6GAL2, SCARB1, NRXN1, NR4A1, SLC5A2, KDM1A, TMOD4, CCDC87, DPP7, JUN, DHX33, MPV17L, SERPINB1, SCAMP1, IVD, IRF7, CPEB1, SMAD5, COL12A1, SEMA4F, DCAF6, SLC29A2, HACD4, RIGI, MRPS30, CPT2, MSRB1, ADA2, TRA, ITGA2, ZNF362, TMEM183A, RABIF, PLEKHA1, DKC1, RAB9A, PTPRK, CASQ2, SELP, ARL4C, KLF2, A2M, IFI44L, DHCR7, VDAC2, TPM4, CLCC1, BRCA2, RPS7, HEBP2, CGNL1, GTPBP4, DCAF10, PIP5K1B, TMEM91, BCORL1, ABHD10, ATRAID, CCL2, NCKAP1, RADIL, ANKRD1, SLC35F2, SLC25A30, UBE2D3, AIFM2, VTCN1, MPC1, CS, FAM168A, ZNF710, MICU2, HSPD1, HERC5, COMT, CLEC4M, CD99, HSP90AA1, HDGFL2, CD2AP, GLYR1, PARP9, POT1, GATA1, VSNL1, RPL10A, TNRC6C, E2F4, ARFGEF1, ASTE1, DPH5, BCL6B, CD83, RGN, ACVRL1, APOL3, DDX49, NUP54, SLC2A9, PTP4A2, EPB41, TBX21, RBM28, IDH3G, PEX1, UNC119B, SLC46A2, EEF1A1, CSF3R, TOB1, GJB1, CYP3A4, EML4, IL2RG, DDX5, SPRY2, FSCB, GAR1, APP, PRSS16, HBE1, TMEM33, TOM1, ZNF146, SLC6A6, GSTZ1, ERG28, MX2, ITGB5, RHD, ARHGAP27, TRPV1, DRAM1, CD209, CLASP1, CSF1R, FH, GSTM1, SLC49A3, BAHCC1, UQCRC2, NLRC5, UFD1, PLCXD1, PSMB5, CRY1, SLC2A3, BRD7, ABCB6, HNMT, RBM14, BMAL1, BRK1, CLCN2, RGS18, TMEM269, CD96, FAM78A, SULT2B1, PXMP2, PSMD1, TMEM154, CYSLTR2, IPCEF1, DGAT1, ITGA2B, ITM2B, ARMC1, UBAC1, CTSF, EFR3A, DMXL2, CYP7B1, EPDR1, RPL5, NCOA7, CTPS1, ADIPOR2, UTP18, POLR3GL, KIF2C, CD274, FN1, CLEC11A, RNF213, LRFN4, HLX, SEC24C, RIMS2, DSPP, RUFY2, PPM1F, TRA2B, PVALB, SH2B2, TGM2, PDE3B, DAB2, ABCF2, BAIAP2, CHD2, NFU1, PIK3CG, AP1S3, TIMP3, TSKU, NECTIN2, ABHD4, CRYM, TDO2, HDAC2, EXOC3L2, ACAA1, LAMTOR5, AHCTF1, TMEM263, BCAM, A3GALT2, SUN1, ANKH, FARP1, HERC3
